Paper: PMC8261504 (part 99 of 183)
Source: Rummagene, which extracts columns of genes from supplementary tables. Genes are given as human symbols even where the study used another organism, and not in the table's order.

Column: ADVS-8-2101458-s006.xlsx-S_Table_8_1_TCGA-Unnamed_58
Caption: Supporting Table 8.1  Click here for additional data file
Genes (1902): AAAS, ABCB6, ABCD4, ABCG5, ABHD14A, ABI1, ABI3, ACADM, ACADS, ACKR1, ACTB, ACTC1, ACTG2, ACY1, ADAM17, ADAM8, ADAMTS1, ADAMTS2, ADAMTS6, ADAMTSL1, ADAR, ADCY4, ADCY9, ADD2, ADD3, ADGRE1, ADGRG1, ADK, ADM, ADNP, ADORA2A, ADORA2B, ADRA1B, AEBP1, AFF3, AFF4, AGER, AGFG1, AGTR2, AGXT, AHCYL2, AHDC1, AHNAK, AHNAK2, AIFM2, AIP, AJM1, AK2, AKAP10, AKAP5, AKR1B10, AKR1C2, AKR7A3, AKT1, AKT1S1, AKT3, ALAS1, ALDH1A1, ALDH2, ALDH3A1, ALDH3B1, ALDH6A1, ALDH7A1, ALDOB, ALDOC, ALG9, ALK, ALOX12, ALPK2, AMN, AMY1A, AMY2A, ANGPT1, ANGPTL3, ANGPTL4, ANKRD1, ANKRD11, ANLN, ANXA2, AP2B1, AP3D1, AP3M1, AP3M2, APAF1, APC, APLNR, APOA1, APOBEC3B, APOC2, APOD, APOE, APOF, APPL1, AQP5, AQR, ARAF, ARAP2, ARC, ARFGEF3, ARG1, ARHGAP1, ARHGAP26, ARHGAP5, ARHGAP9, ARHGDIB, ARHGEF17, ARL4C, ARPP19, ARPP21, ARRB2, ARX, ASAP1, ASB13, ASCL1, ASIC1, ASNS, ATAD1, ATF2, ATF3, ATF4, ATM, ATP1A1, ATP1B3, ATP2B1, ATP4A, ATP5F1E, ATP5PO, ATP6V0B, ATP6V1C2, ATP6V1F, ATP6V1H, ATP7A, ATP8A1, ATR, ATRX, ATXN1, ATXN2, ATXN7L2, AURKA, AURKB, AUTS2, AXL, AZI2, B2M, B3GAT1, B4GALT1, B4GALT2, BACE2, BAD, BAIAP2L1, BAMBI, BARD1, BASP1, BAZ2B, BBC3, BCKDHA, BCL2, BCL2L2, BCL6, BEX3, BICD2, BIRC2, BLM, BMERB1, BMX, BNIP3, BORCS8, BPGM, BPHL, BPIFB1, BRD8, BTG1, BTG2, BTK, BZW2, C10orf90, C1QB, C1QTNF4, C1orf210, C22orf39, C2orf68, C3, C3orf70, C4B, C5AR1, C5AR2, C6orf58, C9orf40, CA1, CA12, CA3, CAB39, CALB2, CALCOCO1, CALCRL, CALD1, CALM3, CAMK2A, CAMK2B, CAMK4, CAND2, CAP1, CAPN1, CAPN8, CAPNS2, CARHSP1, CASK, CASP1, CASP3, CASP8, CAV2, CAVIN2, CBL, CBLB, CBR3, CBX4, CCBE1, CCDC34, CCDC88A, CCDC92, CCL1, CCL17, CCL18, CCL2, CCL20, CCL21, CCL7, CCL8, CCN1, CCN2, CCNA1, CCNB1, CCNB2, CCND1, CCND2, CCNF, CCNG1, CCNG2, CCNL2, CCNT1, CCR1, CCRL2, CCT4, CD160, CD24, CD244, CD37, CD40, CD44, CD46, CD53, CD58, CD6, CD72, CD83, CD9, CDC23, CDC25A, CDC37L1, CDC42EP3, CDC45, CDC6, CDCA5, CDH1, CDH24, CDH3, CDH8, CDIP1, CDIPT, CDK2, CDK2AP2, CDK4, CDK5R1, CDK9, CDKN1A, CDKN3, CDR2, CDR2L, CDS1, CDS2, CDT1, CENPC, CENPH, CENPM, CENPN, CEP112, CEP170B, CEPT1, CES1, CFAP20, CFAP410, CFHR1, CFHR2, CFI, CFLAR, CGAS, CGREF1, CHAF1A, CHCHD10, CHD4, CHD5, CHD7, CHEK1, CHEK2, CHIC2, CHKA, CHMP1A, CHMP1B, CHMP2B, CHN1, CHPT1, CHRM3, CHST1, CHST7, CHUK, CIITA, CILP, CIRBP, CIT, CITED2, CKAP4, CKLF, CKS2, CLCN3, CLDN10, CLDN11, CLDN7, CLEC11A, CLEC1B, CLEC2B, CLEC3B, CLEC4A, CLGN, CLIC2, CLIC3, CLK1, CLSTN1, CLTB, CMC4, CMPK2, CMTM3, CMTM6, CNIH2, CNN1, CNR2, COASY, COG3, COL11A1, COL14A1, COL15A1, COL1A1, COL1A2, COL28A1, COL2A1, COL5A1, COL5A2, COL6A2, COL6A3, COL9A2, COP1, COPA, COX5A, COX6B2, COX7A2, COX7C, CP, CPD, CPEB1, CPLX2, CPM, CPSF6, CRABP2, CRAT, CREB1, CREB3L1, CREM, CRIM1, CRIP1, CRIP2, CRISPLD1, CRLF1, CRLS1, CRMP1, CRYL1, CRYZ, CSF1, CSF1R, CSNK1A1, CSNK2B, CSTF2, CTNNA1, CTNNAL1, CTNNBL1, CTPS1, CTSK, CTSW, CUBN, CUL1, CX3CR1, CXCL13, CXCL14, CXCL2, CXCR4, CXXC1, CYB5A, CYBB, CYFIP2, CYP17A1, CYP1B1, CYP26B1, CYP39A1, CYP4A22, CYP4V2, CYP7B1, DAAM1, DAB2, DAGLB, DAPK1, DBF4, DBT, DCAF16, DCLK1, DCPS, DCTN1, DDB2, DDC, DDI2, DDIT3, DDIT4, DDOST, DDR2, DDX5, DDX60, DEFB131A, DEGS1, DESI1, DESI2, DGKD, DGUOK, DHFR, DHODH, DHX38, DHX9, DIDO1, DIS3, DKC1, DLX5, DMXL1, DNAJB5, DNAJB6, DNAJC12, DNAJC8, DNASE2, DNM2, DNM3, DNMT1, DNPEP, DNPH1, DNTTIP2, DPCD, DPEP1, DPM1, DPT, DPY19L1, DPYSL2, DPYSL5, DRAM1, DSC2, DTL, DUSP1, DUSP14, DUSP18, DUSP26, DUSP4, DUSP5, DUSP6, DYNC1LI1, DYNC1LI2, DYNLRB1, DYRK2, E2F1, E2F3, E2F8, EBF1, ECH1, ECHDC2, ECSIT, EDEM2, EDN1, EDN2, EEPD1, EFEMP1, EFEMP2, EFNA5, EFNB1, EFTUD2, EGFR, EGR1, EGR2, EGR3, EHD1, EHD2, EHD3, EI24, EIF1AX, EIF2AK2, EIF2AK3, EIF2S1, EIF3A, EIF3B, EIF3F, EIF3M, EIF4A3, EIF4B, EIF4E3, EIF4H, ELANE, ELF1, ELF3, ELK3, ELMO1, EMB, EMC10, EMC8, EMCN, EMP1, EMP3, ENO2, ENO3, ENPP1, ENPP5, ENTPD1, EP300, EPDR1, EPHA2, EPPIN, EPPK1, ERBB2, ERCC1, ERG28, ERI3, ERO1A, ETV4, EVI2A, EXOSC3, EXOSC7, EYA2, EZR, F11R, F2RL1, F3, FABP7, FAM117A, FAM161A, FAM163B, FAM216A, FAM222A, FAM234B, FAM3D, FANCI, FANCL, FAS, FASTK, FAXDC2, FBLN1, FBP1, FBXO4, FBXW7, FCER1G, FCGR2B, FCMR, FDFT1, FDPS, FEN1, FGA, FGD3, FGF1, FGF17, FGF18, FGF20, FGF22, FH, FIGNL1, FKBP14, FKBP4, FLT1, FMO3, FMOD, FNDC3A, FNDC4, FOLR1, FOS, FOSB, FOXC1, FOXF1, FOXN3, FOXO3, FREM2, FRMD4B, FRS2, FXYD3, FXYD5, FXYD6, FYB2, FYN, FZD5, FZD9, G0S2, G3BP1, G6PC1, GAB1, GAB2, GABBR1, GABRA4, GABRA6, GAD1, GADD45B, GAGE6, GALE, GALNS, GANAB, GAPDH, GAS7, GATA2, GATA3, GATA5, GATD3, GATM, GCLM, GDA, GDF5, GDPD5, GEMIN2, GEMIN5, GFER, GFPT1, GGA1, GGCT, GGH, GHR, GIMAP4, GJA4, GK, GLMN, GLP1R, GMPPB, GMPS, GNA14, GNAI1, GNAO1, GNAS, GNG10, GNG12, GNG13, GNG2, GNL1, GNL3, GOLPH3, GOLPH3L, GOSR2, GPAM, GPC3, GPCPD1, GPD1, GPI, GPLD1, GPR171, GPR183, GPR27, GPRC5A, GPRC6A, GPT2, GRAP2, GRB10, GRB2, GREB1, GRHL2, GRN, GSAP, GSK3A, GSPT1, GSTA3, GSTK1, GSTM3, GSTM5, GTF2B, GTF2E1, GTF2F2, GTF2H1, GTF2H2, GTF2H4, GTPBP2, GTSE1, GUCA1A, GULP1, GYG2, H1-10, H2AC14, H2AC18, H2AC19, H2AC6, H2AZ2, H2BC14, H2BC21, H3C11, H4C2, H4C9, HAAO, HAPLN1, HAS2, HAUS2, HAUS3, HBB, HBD, HCFC1R1, HCK, HCLS1, HDAC2, HDAC3, HDAC9, HDLBP, HEBP1, HERPUD2, HES1, HES5, HES6, HGF, HIC2, HIF3A, HIKESHI, HIPK1, HJURP, HJV, HLA-A, HLA-DOB, HLA-DQB1, HLA-DRB1, HLA-DRB3, HLA-DRB5, HLA-E, HLA-F, HMGB2, HMGCS1, HMHB1, HMOX1, HNRNPA1, HNRNPH1, HNRNPK, HNRNPR, HOOK3, HOXA10, HOXA11, HOXA3, HOXA9, HOXB2, HOXB6, HOXB9, HOXD13, HPGDS, HPRT1, HRAS, HS6ST2, HSD17B4, HSDL2, HSF2, HSP90AA1, HSP90B1, HSPA13, HSPA1B, HSPA5, HSPB1, HTR1B, HTR2C, IARS1, ICAM2, ID3, IDNK, IER2, IFFO1, IFI27L2, IFI35, IFI44, IFI6, IFIT2, IFITM1, IFITM2, IFNA1, IFNA5, IFNG, IFNGR2, IFRD1, IFT88, IGDCC4, IGF1, IGF2BP3, IGFBP5, IGIP, IKBKG, IKZF1, IKZF3, IL10, IL10RA, IL17RB, IL18, IL18R1, IL1B, IL1R1, IL2, IL33, IL36A, IL4, IL6, IL6ST, ILK, ILRUN, INAVA, INPP5F, INSIG1, IP6K1, IPO4, IPPK, IQGAP1, IRAG2, IRAK1, IREB2, IRF3, IRF7, IRS2, ISG15, ISG20, ISLR, ISYNA1, ITGA2B, ITGA4, ITGA7, ITGAV, ITGB1, ITGB2, ITGB4, ITGB5, ITGB7, ITK, ITM2A, ITM2C, ITPKB, ITPR3, ITSN1, IVNS1ABP, JADE2, JAK1, JAK2, JMJD7-PLA2G4B, JMY, JUND, KANK1, KAT2B, KCNA4, KCNB2, KCND3, KCNH2, KCNJ6, KCNK1, KCNMA1, KDELR3, KDM1A, KDM6A, KDM7A, KHDC1L, KHDC4, KIAA0408, KIF14, KIF18A, KIF20A, KIF22, KIF24, KIF26A, KIF2C, KIF4A, KLC1, KLC3, KLF2, KLF6, KLHDC7B, KLHL21, KLHL29, KLK5, KLK6, KLRC2, KPNA2, KPNA3, KPNA5, KRAS, KREMEN1, KRT28, KRT38, KRT7, KRT71, KRT76, L2HGDH, LAIR2, LAMA1, LAMA4, LAMB1, LAMC1, LAMP3, LANCL2, LASP1, LAT, LATS2, LBR, LCMT2, LCN15, LCN2, LCP1, LDHA, LDOC1, LECT2, LEMD3, LEPR, LGALS3, LGALS9, LGMN, LHFPL2, LHFPL6, LIF, LILRB1, LIMA1, LIMCH1, LIMK1, LIMS1, LIN54, LIPC, LOC728392, LOXL2, LOXL4, LPAR5, LPIN1, LPL, LRATD1, LRRC2, LRRC59, LRRFIP1, LSM2, LSM3, LTA, LTBP2, LTBP4, LUC7L3, LUM, LXN, LY6E, LY6K, LYPLA1, LYVE1, M6PR, MACF1, MAD2L1, MAF, MAG, MAGEA3, MALL, MAML3, MAN2A2, MAN2B1, MAP1B, MAP2K1, MAP2K3, MAP3K1, MAP3K20, MAP3K5, MAP3K7, MAP3K8, MAP4, MAP4K4, MAP6, MAPK1, MAPK14, MAPK3, MAPK4, MAPK9, MAPKAPK3, MARCKS, MAT2A, MATR3, MBD4, MBOAT2, MBP, MCEE, MCM3, MCM5, MCM7, MDC1, MDM2, MED31, MEF2C, MEIS1, MERTK, MET, METTL9, MFF, MFGE8, MGAT2, MGLL, MICAL2, MICALL2, MITF, MLLT1, MLLT10, MMP2, MMP9, MN1, MORC2, MOS, MPDU1, MRE11, MRGPRG, MRPL28, MRPL51, MRPS12, MRPS33, MSC, MST1R, MSX1, MT-ND1, MT1X, MTAP, MTERF2, MTHFD1, MTHFD1L, MTMR1, MTMR11, MTMR2, MTOR, MTTP, MTUS1, MUC4, MUTYH, MX2, MXI1, MXRA5, MYB, MYBL1, MYC, MYCN, MYH1, MYH10, MYH11, MYH14, MYH2, MYH3, MYH8, MYL4, MYL5, MYL9, MYLIP, MYO10, MYO1C, MYO7A, MYO9B, NACC1, NACC2, NAGK, NANS, NAP1L1, NBN, NCAPH, NCF2, NCK2, NCKAP5, NCOA3, NCOA4, NCOA7, NCOR2, NCS1, NDC80, NDN, NDRG1, NDRG2, NDUFA1, NDUFA2, NDUFA7, NDUFAB1, NDUFB1, NDUFB4, NDUFB5, NDUFC1, NDUFS4, NEK2, NEK4, NETO1, NFATC1, NFATC3, NFE2L2, NFIA, NFIC, NFIL3, NFIX, NFKBIA, NFKBIE, NFKBIL1, NIBAN1, NKD1, NLN, NLRP6, NMT1, NOA1, NOP2, NOS1, NOTCH1, NOXO1, NPAP1, NPAS3, NPR3, NPTN, NPTX2, NR2E1, NR3C1, NR4A1, NR4A3, NR5A1, NRAS, NRCAM, NRP1, NRTN, NSD1, NSF, NT5DC1, NTAN1, NTRK2, NTSR1, NUBP2, NUCB2, NUDC, NUP188, NUP214, NUPR1, NUSAP1, NUTM2F, OGFRL1, OGT, OPTC, OR10X1, OR2T34, ORC4, OS9, OSM, OSMR, OTUB1, OTUD1, OXSM, P3H2, P3H3, PAGR1, PAICS, PAK2, PAK5, PALD1, PALM2AKAP2, PAM, PAMR1, PAOX, PAPSS2, PAQR6, PARG, PARP1, PARVB, PBX1, PCDH15, PCDH7, PCDH8, PCDHB5, PCK1, PCK2, PCM1, PCSK6, PDCD11, PDCD4, PDE10A, PDE3A, PDE4B, PDE6G, PDE7B, PDE8B, PDE9A, PDGFA, PDGFB, PDGFC, PDGFRA, PDGFRB, PDGFRL, PDHX, PDIA4, PDIA6, PDK4, PDLIM5, PDP2, PDPK1, PDSS1, PDZK1IP1, PEBP1, PEG10, PEX5, PGF, PGLYRP1, PGR, PHF20L1, PHGDH, PHKA2, PHLDA1, PHLDA2, PHLDB1, PHLPP1, PIAS1, PIK3CB, PIK3CD, PIK3CG, PIK3R1, PIK3R2, PIK3R3, PIM1, PIP5K1A, PIWIL1, PKIG, PKLR, PLA2G4A, PLA2G5, PLA2G7, PLA2R1, PLAAT3, PLAAT4, PLAC8, PLAT, PLCB1, PLCB2, PLCXD1, PLD1, PLD2, PLD3, PLD4, PLEK2, PLEKHB1, PLEKHF2, PLEKHG6, PLEKHH1, PLIN1, PLK1, PLK2, PLK4, PLN, PLOD2, PLPP1, PLPP3, PLS3, PLSCR1, PLTP, PLXNB2, PMAIP1, PML, PNOC, PNP, PNPLA8, POFUT1, POLA1, POLD1, POLE, POLR1F, POLR2B, POLR2C, POLR2G, POLR2L, POLR3C, POMT1, POSTN, POU2F1, POU2F3, PPARG, PPIF, PPM1A, PPP1R15A, PPP1R18, PPP1R1A, PPP1R3F, PPP1R9B, PPP2CA, PPP2R1A, PPP2R5C, PPP2R5D, PPP5C, PRAME, PRC1, PRDM10, PRDX1, PRELID2, PRIM1, PRKAB1, PRKACA, PRKACB, PRKAG3, PRKAR1A, PRKAR1B, PRKAR2B, PRKCA, PRKCE, PRKCH, PRKCZ, PRKG1, PRKG2, PRLR, PRM1, PRMT3, PRODH, PRODH2, PROM1, PROM2, PRP4K, PRPF3, PRR5L, PRTN3, PRUNE2, PRX, PSD, PSEN1, PSENEN, PSG1, PSIP1, PSMA3, PSMA5, PSMB1, PSMB10, PSMB2, PSMB3, PSMB4, PSMB6, PSMB7, PSMB8, PSMB9, PSMC3, PSMC4, PSMD1, PSMD10, PSMD11, PSMD12, PSMD13, PSMD2, PSMD5, PSMD7, PSMD9, PSME1, PSME2, PSMG4, PSTPIP2, PTGDS, PTGER2, PTGES3, PTGR1, PTGR2, PTGS1, PTGS2, PTHLH, PTMA, PTP4A3, PTPN1, PTPRC, PTPRE, PTPRF, PTPRK, PTPRZ1, PTTG1, PURA, PVR, PXDN, PXMP2, PXT1, QSOX1, RAB11A, RAB18, RAB3D, RAB8A, RAB9A, RABEPK, RAC1, RAD51AP1, RAD51C, RAD9A, RAF1, RALA, RALGDS, RAN, RANBP6, RANGAP1, RAP1A, RAP1GAP, RAP1GAP2, RARB, RASGRP2, RASSF5, RBBP7, RBBP8, RBL1, RBM24, RBM38, RBM6, RBMS3, RBMX, RBP7, RBPMS, RBPMS2, RCC2, RCN1, RDH16, RECK, REG1B, RELN, REM1, RERE, RFC2, RFC4, RFTN1, RGS1, RGS2, RGS20, RHBDL2, RHOB, RHOBTB1, RHOC, RHOQ, RHOXF2, RIGI, RIOX2, RIT1, RLF, RMI1, RMP64, RNASE1, RNASEH2A, RNF113A, RNF125, RNF144B, RNF19B, RNF32, RNF6, RPA2, RPL10, RPL12, RPL13, RPL14, RPL22, RPL24, RPL26L1, RPL27A, RPL28, RPL30, RPL32, RPL5, RPN2, RPP40, RPS12, RPS20, RPS23, RPS27A, RPS28, RPS3, RPS3A, RPS4Y1, RPS5, RPS6KB1, RRAS2, RREB1, RRM2, RRM2B, RRN3, RRP12, RRP15, RSL1D1, RSRP1, RSU1, RTN4, RTN4RL1, RUBCNL, RUNX2, RUVBL1, S100A1, S100A11, S100A12, S100A14, S100A16, S100A8, S1PR1, SAA1, SAMD11, SAMD9L, SAMHD1, SAP30, SAP30BP, SAR1B, SBF2, SCAMP5, SCG5, SCPEP1, SDC1, SDC2, SDHD, SDS, SEC16A, SEC24B, SEC31A, SEC62, SEL1L3, SELENOH, SEMA3B, SENP5, SERPINA1, SERPINB10, SERPINB5, SERPINE1, SERPINF2, SESN2, SGF29, SGK1, SGO2, SGPL1, SH2B1, SH2B3, SH2D1A, SH2D2A, SH2D4A, SH3BGRL3, SH3GL2, SH3YL1, SHANK2, SHC1, SHMT2, SIDT1, SIGLEC8, SIGMAR1, SIK1, SIL1, SIPA1, SIRT5, SKA2, SKIL, SKP1, SLC11A1, SLC12A2, SLC12A5, SLC12A6, SLC15A2, SLC19A1, SLC19A2, SLC22A1, SLC22A12, SLC22A5, SLC23A2, SLC25A3, SLC25A36, SLC25A47, SLC25A51, SLC25A6, SLC27A1, SLC27A2, SLC2A12, SLC2A2, SLC38A1, SLC38A2, SLC39A14, SLC39A6, SLC39A8, SLC43A1, SLC44A1, SLC44A5, SLC46A3, SLC4A5, SLC5A5, SLC6A2, SLC6A6, SLC71A1, SLC7A1, SLC7A11, SLC7A2, SLC7A5, SLC7A8, SMAD3, SMARCD3, SMC1A, SMC3, SMC4, SMPD4, SMURF2, SMYD3, SNAI2, SNAP29, SNAPC2, SND1, SNRPN, SNX1, SNX5, SOBP, SOCS1, SOCS2, SOCS3, SOD1, SOHLH2, SORD, SORL1, SORT1, SOS1, SOST, SOWAHA, SOX4, SP100, SP3, SPAG16, SPMIP4, SPMIP9, SPOCK2, SPOP, SPP1, SPTLC1, SQSTM1, SRA1, SRD5A3, SREBF2, SRP68, SRPK1, SRRM4, SRSF1, SRSF11, SRSF3, SRSF4, SRSF6, SRSF9, SSBP2, SSR1, ST3GAL1, ST3GAL5, ST6GAL1, ST6GALNAC3, ST6GALNAC5, STAM, STAT1, STAT5A, STAT6, STC2, STMN2, STRADA, STX16, STXBP2, SUCLA2, SULF2, SULT1C2, SURF1, SUV39H1, SV2B, SWI5, SWT1, SYCE1, SYDE1, SYNGR3, SYT9, SYTL3, SYTL5, TACC2, TACSTD2, TAF1, TAF1D, TAF4, TAF5, TAF6L, TAP2, TARS1, TAS2R20, TBC1D10C, TBP, TBR1, TBX21, TBXA2R, TCAIM, TCEAL2, TCF25, TCF4, TCF7L1, TCF7L2, TCHH, TCIRG1, TCN2, TCP11L2, TEAD4, TESPA1, TEX19, TFAM, TFAP2B, TFAP2C, TFB2M, TFDP1, TFF1, TFF3, TFRC, TGFB1, TGFBI, TGFBR1, TGM2, THAP11, THEM6, THUMPD3, TIGAR, TIMM17A, TIMP4, TINF2, TIPIN, TKTL1, TLCD4, TLNRD1, TLR3, TM4SF1, TM7SF2, TMCC1, TMED10, TMEFF1, TMEM147, TMEM204, TMEM231, TMEM26, TMEM37, TMEM43, TMEM44, TMEM45A, TMEM88, TMPO, TMTC4, TMX1, TMX4, TNFAIP2, TNFAIP3, TNFRSF10C, TNFRSF11B, TNFRSF12A, TNFRSF17, TNFRSF1B, TNFRSF21, TNFSF12, TNFSF13, TNFSF13B, TNFSF14, TNKS, TNNI1, TNPO1, TNRC6A, TOMM22, TOMM70, TOP1, TOP2B, TOP6BL, TOR3A, TOX, TOX3, TP53, TP53I11, TP53TG5, TP63, TPBG, TPD52L1, TPP2, TPSD1, TPX2, TRABD, TRAF3, TRAF6, TRAK1, TRAPPC2L, TRIB2, TRIB3, TRIM22, TRIM28, TRIM29, TRIM3, TRIM45, TRIML2, TRMT1L, TRPC1, TSC22D2, TSHZ3, TSPAN1, TSPAN13, TSPAN9, TSPYL1, TTBK1, TTC17, TTR, TUBA4A, TUBB2A, TUBB3, TUSC1, TUSC2, TXN, TXNDC5, TXNIP, TYMS, TYRP1, TYSND1, UBAP2L, UBE2C, UBE2D3, UBE2G1, UBE2G2, UBE2I, UBE2Q2, UBE2T, UBFD1, UBQLN2, UBR2, UBXN6, UCHL1, UCHL5, UFD1, UFM1, UGCG, UGT1A5, UGT1A6, UGT1A7, UGT1A8, UGT2A1, ULK1, UMPS, USP15, USP31, USP32, UST, VAMP3, VAMP7, VAMP8, VASN, VAV1, VAV2, VCAM1, VCL, VDR, VEGFA, VIL1, VIPAS39, VOPP1, VSNL1, VWA2, VWA5A, VXN, WAS, WBP4, WDCP, WDR33, WDR41, WDR45, WDR45B, WEE1, WFDC2, WIPF2, WLS, WNT10B, WWC1, WWTR1, XPO1, XRCC1, XRRA1, YBX1, YBX3, YIPF4, YWHAZ, ZBTB1, ZBTB14, ZBTB16, ZBTB45, ZCCHC9, ZFHX4, ZFP3, ZFP36, ZFP36L1, ZFP36L2, ZFP64, ZFTRAF1, ZFX, ZG16, ZIK1, ZKSCAN3, ZMAT3, ZMIZ1, ZMYM2, ZMYND11, ZNF112, ZNF134, ZNF148, ZNF211, ZNF248, ZNF316, ZNF565, ZNF569, ZNF577, ZNF606, ZNF607, ZNF623, ZNF710, ZNF80, ZNF804A, ZWINT, ZXDC

Column: ADVS-8-2101458-s006.xlsx-S_Table_8_1_TCGA-Unnamed_59
Caption: Supporting Table 8.1  Click here for additional data file
Genes (1895): A2M, ABCB4, ABCC2, ABCC4, ABCG8, ABI1, ABTB3, ACACA, ACD, ACO1, ACOT7, ACP3, ACSL1, ACSL4, ACSL6, ACTG1, ACTN1, ACVR1B, ADAMDEC1, ADAMTS12, ADAMTS13, ADAMTSL1, ADAMTSL2, ADARB1, ADAT1, ADCK5, ADCY4, ADCY8, ADGRE2, ADGRE3, ADIPOQ, ADRA1A, ADRA2A, ADRB2, ADRB3, AEBP1, AGBL5, AGFG1, AGPAT5, AGPS, AGRN, AGT, AGTPBP1, AGTR1, AHNAK2, AK4, AKAP9, AKR1B1, AKR1B10, AKR1C1, AKT3, AKTIP, ALAS1, ALCAM, ALDH1A1, ALDH3A1, ALOX15B, ALOX5, ALPL, AMBP, AMBRA1, AMD1, AMOTL1, ANAPC13, ANAPC7, ANK1, ANK3, ANKH, ANKLE2, ANKRD44, ANKRD49, ANO1, ANP32B, ANXA2, ANXA4, ANXA5, ANXA6, AOC2, AP2A1, AP3D1, AP3M1, APH1A, APP, APPL2, AQP3, AQP7, AQR, ARAF, AREG, ARF3, ARHGAP11A, ARHGAP23, ARHGAP26, ARHGAP29, ARHGAP35, ARHGAP4, ARHGAP5, ARHGDIB, ARHGEF26, ARHGEF28, ARHGEF4, ARL2BP, ARL4A, ARMC10, ARPC4, ARRB2, ASAP1, ASMTL, ASPHD2, ASPM, ATAD2, ATAT1, ATF4, ATOH8, ATOSA, ATP10A, ATP1A2, ATP2B4, ATP4B, ATP5F1B, ATP5MC3, ATP6AP1, ATP6AP2, ATP6V0A2, ATP6V0C, ATP6V0D2, ATP6V0E2, ATP6V1D, ATP6V1E1, ATP8A2, ATP8B4, ATXN7, AURKA, AXIN2, B2M, B3GALNT1, B3GALT5, B3GNT4, B3GNT9, B4GALNT2, BAD, BAG1, BAX, BAZ2A, BCAR1, BCAS1, BCL10, BCL11A, BCL2A1, BCL2L1, BCL2L13, BCL3, BCS1L, BEX4, BHLHE40, BHLHE41, BHMT, BIN1, BIRC5, BLOC1S6, BMAL2, BMF, BMP1, BMP4, BNIP2, BOLA1, BOP1, BRAF, BRCA1, BRCC3, BRSK2, BSG, BST2, BTAF1, BTC, BTG2, BTG3, BTN2A2, BUB1, BUB3, BZW2, C11orf96, C1QBP, C1QC, C1QTNF3, C1orf21, C4A, C6orf141, C7orf25, C9orf78, CA11, CA12, CA2, CACNA2D2, CACYBP, CADM1, CALCA, CALCOCO2, CALD1, CALM1, CALM2, CALM3, CALML3, CAMK2D, CAMK4, CAND1, CAPRIN2, CAPZA2, CARD14, CARS1, CARS2, CASP1, CASP10, CASP5, CASP7, CASP9, CAT, CAV1, CBX3, CCDC186, CCDC27, CCDC33, CCDC7, CCDC80, CCL2, CCL20, CCL21, CCL23, CCL4, CCL5, CCN1, CCN2, CCNA2, CCNB1, CCNB2, CCND1, CCNE1, CCNF, CCNL1, CCNT2, CCR2, CCR5, CCT3, CD180, CD1C, CD28, CD2AP, CD3D, CD55, CD5L, CD63, CD7, CD72, CD83, CDA, CDAN1, CDC123, CDC14B, CDC25A, CDC42, CDC42EP3, CDC6, CDH20, CDK1, CDK10, CDK2, CDK5R1, CDKAL1, CDKN1A, CDKN2A, CDKN2C, CDKN3, CDS2, CEBPG, CELSR1, CENPA, CENPC, CENPE, CENPF, CENPN, CENPQ, CEP70, CERK, CFAP20, CFAP57, CFAP90, CFD, CFL2, CFP, CHI3L1, CHKA, CHPT1, CHRDL2, CHRM1, CHRM5, CHRNA9, CHST1, CHSY1, CISH, CKAP5, CKB, CKS2, CLCA2, CLCF1, CLDN1, CLDN3, CLDN4, CLDN5, CLEC2A, CLEC4A, CLEC4D, CLEC4M, CLEC5A, CLIC4, CLIC6, CLPB, CLSTN2, CLU, CMPK2, CMTM3, CNN3, CNTN1, COL17A1, COL1A1, COL1A2, COL3A1, COL4A2, COL4A3, COL4A5, COL5A1, COL5A2, COL6A1, COL8A1, COL9A3, COLEC12, COPB2, COQ10B, CORO2B, COX7A2L, COX7B, CP, CPA2, CPA5, CPAP, CPE, CPM, CPN2, CPSF1, CRABP1, CREB3L1, CREM, CRHR2, CRIM1, CRISP3, CRTAP, CRTC1, CRYAB, CSE1L, CSF1R, CSF2RA, CSK, CSRP1, CSTB, CSTF2, CT45A3, CTBP1, CTH, CTNNA1, CTNNAL1, CTNNB1, CTSB, CTSC, CTSH, CTSV, CTSW, CUL4B, CUL9, CWC15, CXADR, CXCL1, CXCL10, CXCL11, CXCL2, CXCL5, CYB5R3, CYBB, CYLD, CYP19A1, CYP1B1, CYP27B1, CYP2A6, CYP2C8, CYP2E1, CYP4F12, CYP4F2, CYRIA, CYSTM1, DAB2, DAG1, DALRD3, DAP3, DAZL, DCLK1, DCTN3, DDHD2, DDI2, DDIT4, DDX17, DDX18, DDX21, DDX24, DDX28, DDX39B, DDX54, DEFA1, DEFB4A, DENND4B, DENR, DFFA, DGKQ, DGUOK, DHFR, DHRS3, DHRSX, DHX9, DIXDC1, DKC1, DLG5, DNAJA1, DNAJB8, DNAJB9, DNAJC10, DNAJC6, DNASE1L3, DNM2, DNMBP, DOCK10, DOK4, DPEP1, DPT, DRAM1, DRG2, DSC2, DSCC1, DSP, DST, DTL, DTYMK, DUSP1, DUSP11, DYNLRB1, DYNLT3, DYRK2, E2F2, E2F3, E2F4, ECHS1, ECM1, ECM2, ECRG4, ECT2, EDC3, EDEM1, EFNB2, EFTUD2, EGR3, EGR4, EIF1, EIF2AK2, EIF2B2, EIF2S2, EIF3D, EIF4A1, EIF4EBP1, ELANE, ELAVL4, ELF3, ELK1, ELK4, ELOA, ELOVL3, ELOVL5, EMCN, EMILIN1, EMP2, EMP3, ENAH, ENDOU, ENO3, ENPEP, ENTPD6, EOGT, EP300, EPAS1, EPB41L1, EPB41L4B, EPB42, EPCAM, EPHB1, EPHX1, EPN1, EPOR, EPS8, ERICH5, ERVMER34-1, ESCO2, ESD, ESR1, ESYT2, ETF1, ETHE1, ETS1, ETV5, EVI2B, EVL, EXO1, EXOC7, EXOSC1, F11R, F13A1, F2, F2RL1, F2RL2, FA2H, FABP4, FABP5, FADS1, FAM110C, FAM133B, FAM171B, FAM25A, FASLG, FASN, FAT2, FBL, FBLN2, FBN2, FBRS, FBXL8, FBXO3, FBXO32, FBXW7, FCER1G, FCGR1A, FCGR2A, FCHSD2, FCN1, FEN1, FER, FERMT2, FFAR4, FGA, FGB, FGF2, FGF22, FGF7, FGFR1, FGFR4, FGR, FH, FHL2, FHOD1, FKBP11, FKBP1A, FKBP6, FLAD1, FLI1, FLNA, FLNC, FLOT1, FLT1, FN1, FNDC7, FOLH1, FOLR1, FOS, FOSL1, FOXA2, FOXD1, FOXL1, FOXM1, FOXN4, FOXO4, FRMD4B, FRS3, FSHB, FST, FSTL3, FSTL5, FUBP1, FUS, FUT8, FYN, FZD2, FZD5, FZD7, G0S2, GAB2, GABBR1, GABRB1, GABRE, GADD45A, GALNT2, GALNTL6, GALT, GART, GAS6, GATA3, GATAD2A, GBP2, GCLC, GCLM, GCNT1, GCNT2, GDF6, GEMIN5, GEN1, GFAP, GFPT1, GGA3, GGT6, GHR, GIMAP4, GINS1, GINS2, GJA4, GJB2, GLI1, GLI4, GLRX2, GLS2, GLT1D1, GLUL, GMFG, GMPPB, GMPR2, GNAI1, GNAI3, GNB3, GNG10, GNG11, GNG8, GNL2, GOLIM4, GPAA1, GPAT4, GPC3, GPER1, GPI, GPM6B, GPR15LG, GPR61, GPRC5B, GPX2, GRB2, GRB7, GRHL1, GRIK5, GRIN2C, GRK2, GRK5, GRSF1, GSK3B, GSN, GSPT2, GSTA4, GSTM1, GTF2A2, GTF2E1, GTF2E2, GTF2H1, GTF2H3, GTF3C4, GTPBP4, GYS2, GZMA, H1-1, H2AC14, H2AC4, H2AC6, H2AX, H2AZ1, H2BC21, H3-3A, H3-4, H3C8, H4C14, H4C15, H4C2, H4C5, HAAO, HADH, HAGH, HAPLN1, HAS3, HAUS7, HBE1, HBP1, HBZ, HCST, HDAC4, HDC, HDGF, HDGFL3, HDLBP, HELZ2, HES1, HEXIM1, HEY1, HGD, HIGD2A, HIVEP3, HLA-C, HLA-DOB, HLA-DPA1, HLA-DPB1, HLA-DQB1, HLA-DRA, HLA-DRB1, HLA-DRB3, HLA-DRB5, HMGA1, HMGCR, HMGCS1, HMGN2, HNRNPH3, HNRNPL, HOMER3, HOXA7, HOXC11, HOXC12, HRAS, HSD17B10, HSF1, HSP90AA1, HSPA1A, HSPA5, HSPA8, HSPB1, HSPB3, HSPE1, HSPG2, HTR2A, HTR6, HVCN1, HYOU1, ICAM1, ID1, ID3, IDH3A, IDO1, IDUA, IER2, IER3, IER5, IFI16, IFIH1, IFIT3, IFNA14, IFT52, IFT74, IGF1, IGF1R, IGFBP2, IGFBP3, IGFBP6, IGFBP7, IGSF10, IKBKE, IKBKG, IKZF2, IKZF3, IL10RB, IL17RA, IL1A, IL1R1, IL1R2, IL1RN, IL3, IL4R, IL5, IL6ST, IL7R, ILF2, ILK, IMPA2, IMPACT, ING1, ING4, INHBA, INPP4B, INPPL1, INSL4, IP6K1, IQGAP1, IQGAP2, IRAG2, IRAK2, IRF6, IRF8, IRF9, IRS1, IRS4, ISCA1, ISG15, ISG20, ISM1, ITGA2, ITGA6, ITGA9, ITGAV, ITGB1, ITGB3, ITGB4, ITGB5, ITGB8, ITGBL1, ITPR1, ITPR2, ITPR3, JAK1, JKAMP, JMJD1C, JMJD6, JOSD1, JUNB, JUND, KANK3, KAT2B, KAT6B, KATNB1, KCMF1, KCNE3, KCNF1, KCNJ9, KCNMA1, KCNN3, KCNN4, KCNV2, KDM3A, KHDRBS1, KIF11, KIF20B, KIF21A, KIF22, KIF2A, KIF4B, KIF6, KLF5, KLHL23, KLHL24, KLK11, KLK2, KLK5, KLRF1, KMT2A, KNSTRN, KPNA2, KPNA6, KRCC1, KRT14, KRT17, KRT18, KRT20, KRT5, KRT6A, KRT7, KRT8, KRT81, KYNU, LALBA, LAMA3, LAMB2, LAMC2, LAMP1, LAMP3, LAPTM5, LASP1, LAT, LBH, LBP, LBR, LCK, LDB1, LECT2, LEF1, LEMD1, LEP, LGALS1, LIMK1, LMO2, LOX, LPAR1, LPAR6, LPCAT1, LRP1, LRPPRC, LRRC37A3, LRRC59, LRRC72, LRRFIP1, LRRK1, LRRTM4, LSM14A, LSM14B, LSM4, LTA4H, LTB, LTB4R, LY6E, LY75, LYN, LYPD3, MAF, MAFK, MAGED1, MAGEH1, MAGT1, MALT1, MAML1, MAN1A1, MANF, MAOA, MAP1B, MAP2K2, MAP2K3, MAP3K1, MAP3K12, MAP3K4, MAPK1, MAPK10, MAPK12, MAPK13, MAPK14, MAPK3, MAPK7, MAPK9, MAPKAPK2, MARCKSL1, MARF1, MAST2, MAT1A, MATCAP2, MATN1, MATN2, MATN4, MAX, MBD2, MBP, MC3R, MCCC1, MCL1, MCM10, MCM2, MCM4, MCM6, MCM7, MCU, MDH1, ME1, MEA1, MED4, MEIS1, MEIS2, MEST, METAP2, METTL13, METTL25, METTL8, MFNG, MGAT4C, MGP, MGST1, MGST2, MKI67, MKRN3, MLH1, MLST8, MMP11, MMP19, MMP21, MMP25, MMS22L, MMUT, MNT, MOGS, MOXD1, MPO, MPP1, MRC1, MRC2, MRPL12, MRPL15, MRPL33, MRPL35, MS4A6A, MSH2, MSH6, MSMO1, MSN, MSX1, MT-ND2, MT1A, MT1F, MT1H, MT2A, MT4, MTAP, MTMR10, MTMR6, MTOR, MUC20, MX1, MXD4, MYBL2, MYBPC2, MYL2, MYL4, MYLK, MYO10, MYO5C, MYO9B, MYOC, MYOF, MYOM1, MZB1, NAA10, NAA15, NADK2, NADSYN1, NANS, NAP1L4, NAPA, NBL1, NBN, NBPF10, NCAPH, NCF4, NCK1, NCK2, NCR3, NCSTN, NDC80, NDRG1, NDRG2, NDST3, NDUFA3, NDUFAF6, NDUFB1, NDUFB5, NDUFS7, NECAB3, NECAP2, NECTIN2, NECTIN3, NEFL, NEIL2, NEK2, NEU1, NEU4, NF2, NFATC2, NFE2L1, NFKB1, NFKB2, NFKBIA, NHLH2, NHP2, NHSL2, NID1, NINJ2, NIPAL3, NKAIN4, NKD2, NLK, NLRP1, NLRX1, NME1, NME6, NMI, NNAT, NOCT, NONO, NOS1, NOS2, NOTCH2, NOTCH4, NPB, NPIPB15, NPR3, NR1D1, NR1I3, NR3C2, NR4A1, NR4A3, NRAS, NRCAM, NRG2, NRP1, NRTN, NRXN3, NSF, NSUN2, NT5C3A, NT5DC3, NT5E, NUAK1, NUCLEOLIN, NUDT1, NUMB, NUP133, NUP155, NUP205, NUP54, NUP62, NUP88, NUP98, NUSAP1, OAS2, OCEL1, OCLN, ODAM, ODC1, OGFRL1, OGG1, OGN, OPA1, OPN1LW, OPRD1, OPRM1, OPTN, OR10Z1, OR4C13, OR51F2, ORC5, OSBPL1A, OSBPL9, OTOP3, P3H2, P4HA1, P4HB, PAH, PAIP1, PAIP2B, PAK1, PAK3, PALLD, PALMD, PANK1, PAPOLA, PARM1, PARP1, PATJ, PATL1, PAX9, PBDC1, PBK, PBX1, PBX3, PCCB, PCDH7, PCDHB14, PCDHB16, PCDHGA8, PCK1, PCLAF, PCMT1, PCNA, PCSK6, PCYT2, PDCD2, PDE1B, PDE4C, PDE6B, PDE9A, PDGFB, PDGFC, PDGFRB, PDHA1, PDHX, PDLIM2, PDLIM3, PDPK1, PDPN, PDXP, PDYN, PDZK1, PDZRN3, PEBP1, PENK, PER3, PET100, PEX1, PF4, PFAS, PFKFB4, PFKP, PGAM4, PGLYRP1, PGM2L1, PGRMC1, PHF10, PHF20L1, PHKA1, PHYHIPL, PIAS3, PICALM, PIGK, PIGU, PIK3C3, PIK3CA, PIK3CG, PIK3R3, PIK3R5, PIN4, PINX1, PIP5K1C, PIPOX, PISD, PITPNA, PITPNB, PITX2, PKD2, PKMYT1, PKN3, PLA2G12A, PLA2G15, PLA2G1B, PLA2G4A, PLA2G4F, PLAA, PLCB1, PLCB2, PLCE1, PLCG1, PLD1, PLEKHG3, PLK1, PLOD2, PLPP2, PLSCR1, PLSCR4, PLXDC1, PLXNB1, PMAIP1, PMF1, PMP22, PNKP, PNMT, PNP, PODXL, POLD2, POLD4, POLR1E, POLR2C, POLR2D, POLR2F, POLR2H, POLR3A, POLRMT, POU2F2, POU3F2, PPA1, PPA2, PPAN, PPARA, PPARG, PPARGC1A, PPBP, PPIB, PPIC, PPIF, PPP1R14B, PPP1R17, PPP1R18, PPP1R8, PPP2CB, PPP2R1A, PPP2R2B, PPP2R5C, PPP2R5E, PPP6R3, PRC1, PRDM6, PRDX4, PRG2, PRICKLE4, PRIM1, PRKACA, PRKACB, PRKACG, PRKAG1, PRKAR1A, PRKAR1B, PRKAR2A, PRKCA, PRKCD, PRKCG, PRKD1, PRKDC, PRKG2, PRKRIP1, PRKX, PRL, PRLR, PRMT2IP, PRNP, PROCR, PROKR2, PROM1, PROS1, PRPF6, PRPF8, PRR14, PRR3, PRRG1, PRRX1, PRSS22, PRSS3, PRTG, PSEN1, PSEN2, PSG1, PSG6, PSMA4, PSMA6, PSMA8, PSMB2, PSMB4, PSMB5, PSMB7, PSMB8, PSMC1, PSMC6, PSMD10, PSMD11, PSMD12, PSMD13, PSMD2, PSMD3, PSMD7, PSMD8, PSME1, PSME2, PSRC1, PTCD1, PTCH1, PTCRA, PTGES, PTGES2, PTGIS, PTGS1, PTK2B, PTMA, PTPN2, PTPN22, PTPRA, PTPRC, PTPRK, PURA, PUS1, PXDN, PYCARD, PYCR1, PYGB, RAB13, RAB19, RAB1A, RAB20, RAB5C, RACGAP1, RAF1, RAG1, RAG2, RAI14, RALGAPA1, RALY, RAN, RAPSN, RARRES2, RASA3, RASD1, RASGRP3, RASL11A, RAVER2, RB1, RBBP4, RBBP5, RBM14, RBM38, RBM47, RBM8A, RBMX2, RBP1, RBP3, RBP7, RBPMS, RCAN2, RDH10, RDX, RELA, RELN, RELT, RESF1, RET, RETREG2, RETSAT, REV3L, RFC3, RFC4, RFC5, RGR, RGS2, RGS4, RHEB, RHOB, RHOBTB3, RHOF, RHOH, RHOU, RIC8B, RICTOR, RIDA, RIF1, RIMBP2, RIN2, RIPK2, RIT1, RNASE1, RNF4, ROBO1, ROCK2, ROPN1B, RPA3, RPH3AL, RPL10, RPL11, RPL13, RPL13A, RPL21, RPL23, RPL23A, RPL27A, RPL36, RPL36AL, RPL6, RPL7A, RPN2, RPRD1A, RPS10, RPS11, RPS16, RPS21, RPS23, RPS27A, RPS28, RPS3, RPS6, RPS6KA2, RPS6KA3, RPS6KB2, RPS6KC1, RPS6KL1, RPS7, RPSA, RRM2, RRP12, RRP15, RSAD2, RSF1, RSU1, RTP4, RUNDC3B, RUNX1T1, RUNX3, RUVBL2, RYBP, S100A1, S100A10, S100A11, S100A13, S100A6, S100A8, S100B, S100P, S1PR1, SAC3D1, SAE1, SAP30BP, SAT2, SC5D, SCAP, SCD, SCG5, SCN3A, SCNN1A, SCTR, SCUBE2, SDC1, SDC2, SEC16A, SEC24C, SEC24D, SEH1L, SEL1L3, SEMA3E, SEMA6A, SERPINA10, SERPINA6, SERPINB2, SERPINB6, SERPINE1, SERPING1, SERTAD1, SESN1, SFN, SFRP1, SFRP2, SFXN1, SFXN3, SFXN5, SGCD, SGCE, SGK1, SGO1, SGSM3, SH2B2, SH2D3A, SH3GL1, SH3GL2, SH3GLB1, SH3PXD2A, SHB, SHC1, SHC3, SHD, SHISA2, SHMT1, SHROOM2, SIAH1, SIL1, SIPA1L1, SIVA1, SKP1, SLC12A2, SLC13A3, SLC16A10, SLC16A5, SLC19A3, SLC1A4, SLC20A1, SLC22A23, SLC22A3, SLC22A9, SLC25A14, SLC25A22, SLC25A24, SLC25A40, SLC25A44, SLC25A5, SLC25A53, SLC27A1, SLC27A5, SLC28A1, SLC28A3, SLC29A3, SLC2A1, SLC2A10, SLC2A14, SLC30A1, SLC30A3, SLC35C1, SLC35D2, SLC36A1, SLC38A1, SLC39A1, SLC39A7, SLC39A8, SLC44A4, SLC48A1, SLC4A3, SLC4A5, SLC4A7, SLC66A1, SLC6A12, SLC6A15, SLC6A8, SLC7A11, SLCO2A1, SLCO3A1, SLCO4C1, SMAD1, SMAD3, SMARCA1, SMARCA2, SMARCA5, SMARCE1, SMC2, SMC6, SMO, SMTN, SNRK, SNRNP40, SNRPA, SNRPB, SNX11, SNX13, SNX2, SNX24, SOCS1, SOCS2, SOCS3, SOD1, SOS1, SOX15, SOX17, SOX5, SOX9, SP1, SPARC, SPATA17, SPDL1, SPI1, SPINT2, SPP1, SPRED2, SPRY1, SPRY2, SPTA1, SPTAN1, SPTBN1, SQSTM1, SRD5A1, SRD5A2, SREBF2, SRF, SRM, SRP72, SRSF1, SRSF2, SRSF5, SRSF8, SSR2, SSX2IP, ST3GAL1, ST3GAL6, ST6GALNAC2, ST6GALNAC5, ST8SIA4, STARD10, STARD5, STAT1, STAT2, STAT5A, STC1, STC2, STEAP1, STK17A, STK3, STMN1, STRAP, STRIP2, STRN3, STX12, STX18, STX2, STX3, SUCLG2, SUCO, SULF1, SUPT5H, SUPT7L, SYK, SYMPK, SYN3, SYNGR3, SYP, SYT12, SYT4, TAB3, TAC1, TACC1, TAF10, TAF4B, TAF6, TAF9, TANK, TARP, TAS2R50, TASOR, TAT, TBC1D10A, TBK1, TBL1X, TBPL1, TCAF1, TCEA1, TCEA2, TCEAL1, TCF7, TCF7L2, TCIRG1, TENT2, TENT5A, TES, TFB1M, TFDP2, TFF3, TFRC, TGFA, TGFB2, TGFB3, TGFBR1, TGFBR2, TGFBR3, TGM2, THBS1, THOC1, THRB, TIA1, TICRR, TIMELESS, TIMM22, TIMM23, TIMM8A, TIMP1, TIMP3, TIPARP, TIPRL, TIRAP, TJP1, TJP2, TLE1, TLE2, TLE5, TLR1, TLR8, TLR9, TM4SF5, TMCO5A, TMEFF2, TMEM176A, TMEM243, TMEM245, TMEM40, TMEM41A, TMEM45A, TMEM97, TMPO, TMTC2, TNC, TNF, TNFAIP2, TNFAIP6, TNFRSF10C, TNFRSF13B, TNFRSF13C, TNFRSF17, TNFRSF19, TNRC6B, TNXB, TOB1, TOP1, TOP2A, TP53, TPBG, TPI1, TPM1, TPR, TPST1, TRABD, TRAF6, TRIM14, TRIM21, TRIM24, TRIM40, TRIO, TRIP13, TRNT1, TRPV2, TRUB2, TSC22D1, TSC22D3, TSEN15, TSHZ3, TSKU, TSPAN14, TSPAN3, TSPO, TTC5, TTK, TTLL5, TUBA1A, TUBB, TUSC3, TWIST1, TXN, TXNDC9, TXNRD1, UBA7, UBAC2, UBC, UBE2I, UBE2J1, UBE2S, UBN1, UBOX5, UBQLN4, UCP2, UGCG, UGGT2, UGP2, UGT1A1, UGT1A10, UGT1A6, UGT1A7, UGT1A9, UGT2B28, UHRF1, ULK1, UNC5A, UNC5D, USP6, UTRN, VAMP1, VAMP2, VARS1, VAT1L, VCAN, VCL, VCP, VEGFA, VEZT, VGF, VPREB3, VPS35, VPS50, VPS54, VPS72, VRK2, VWA5A, VWCE, VWF, WASF1, WDFY1, WDFY3, WDR41, WDR7, WFS1, WNT5A, WSB1, WWP1, XBP1, XCL2, XK, YARS1, YBX1, YBX3, YIPF5, YPEL5, YWHAE, YWHAQ, YWHAZ, ZAP70, ZBED4, ZBP1, ZBTB14, ZBTB21, ZBTB22, ZBTB47, ZBTB6, ZC3H12A, ZCCHC24, ZDHHC14, ZDHHC3, ZFAND4, ZFAND5, ZFC3H1, ZFHX2, ZFP36L2, ZFYVE9, ZNF23, ZNF264, ZNF280A, ZNF292, ZNF383, ZNF395, ZNF423, ZNF582, ZNF608, ZNF616, ZNF641, ZNF706, ZNF827, ZYX
